Paper: PMC13234233
Gene lists read by software from the paper's tables and supplementary files (Rummagene). Names were converted to human gene symbols, whatever the organism studied; row order is not kept.

Column: mmc2.xls-Table_S2-Unnamed_27
Genes (108): AKT1, AKT2, AKT3, BCL10, CARD11, CBL, CBLB, CBLC, CD247, CD28, CD3D, CD3E, CD3G, CD4, CD40LG, CD8A, CD8B, CDC42, CDK4, CHP1, CHP2, CHUK, CSF2, CTLA4, DLG1, FOS, FYN, GRAP2, GRB2, GSK3B, HRAS, ICOS, IFNG, IKBKB, IKBKG, IL10, IL2, IL4, IL5, ITK, JUN, KRAS, LAT, LCK, LCP2, MALT1, MAP2K1, MAP2K2, MAP2K7, MAP3K14, MAP3K7, MAP3K8, MAPK1, MAPK11, MAPK12, MAPK13, MAPK14, MAPK3, MAPK9, NCK1, NCK2, NFAT5, NFATC1, NFATC2, NFATC3, NFATC4, NFKB1, NFKBIA, NFKBIB, NFKBIE, NRAS, PAK1, PAK2, PAK3, PAK4, PAK5, PAK6, PDCD1, PDPK1, PIK3CA, PIK3CB, PIK3CD, PIK3CG, PIK3R1, PIK3R2, PIK3R3, PIK3R5, PLCG1, PPP3CA, PPP3CB, PPP3CC, PPP3R1, PPP3R2, PRKCQ, PTPN6, PTPRC, RAF1, RASGRP1, RELA, RHOA, SOS1, SOS2, TEC, TNF, VAV1, VAV2, VAV3, ZAP70

Column: mmc2.xls-Table_S3-Unnamed_4
Genes (245): ABCC4, ACACB, ACSL4, AFP, AGPAT2, AKR1B10, AKR7A2, ALS2, AMD1, AQP9, ARHGAP29, ARVCF, ASNS, ASPDH, ATOX1, BCAT2, BCKDK, BCL2L14, BCL3, BHLHE40, BTG1, C11orf58, C9orf72, CBX4, CCN2, CES2, CHMP4C, CLDN4, CLGN, CLIC2, CLIC4, COL6A6, COXFA4, CPD, CRCT1, CSNK1E, CXCL1, CXCL10, DDI2, DDIT4, DDR1, DDX39A, DHX32, DUSP4, EI24, EMD, EML1, EPG5, ERGIC1, ESPN, EXOC7, FAAH, FCHO2, FCN1, FGD6, FOSL2, FOXQ1, FUOM, GAS2, GGA3, GJA5, GLOD5, GNG13, GNG7, GRB7, GSTZ1, GTSE1, GYG2, HACL2, HAT1, HMBS, HMGB3, HMGXB4, HNRNPDL, HSD17B6, HSPA12A, HSPA4, HSPB6, IDI1, IER3, IFNGR1, IGF2BP3, IKBKE, IMPACT, IQGAP1, ITGA6, KCTD3, KMO, LGMN, LIMA1, LMO7, LPGAT1, MAL2, MAML2, MAP3K20, MASP2, MOK, MSI1, MSRB1, MYO1B, MYO1F, NAB1, NARS1, NBEAL1, NCS1, NDEL1, NDUFB3, NDUFS4, NDUFS5, NET1, NFE2L2, NFKBIA, NGF, NHERF1, NKAPD1, NPC1, NRP1, NSMCE3, OSGIN1, P4HA2, PALM3, PALMD, PCDH1, PCYT2, PDCD10, PDE2A, PDGFA, PDLIM7, PES1, PGRMC1, PGRMC2, PHGDH, PICALM, PIGH, PIP4K2B, PLAT, PLEKHA3, PLIN1, PLOD2, PLPP3, PMEPA1, PODXL, PPFIBP2, PPL, PPM1G, PPP1R12B, PRC1, PRG4, PRKAB2, PRMT3, PRODH, PRUNE1, RAB17, RAD1, RAPGEF2, RASSF5, RASSF8, RBM47, RELB, REX1BD, RHOB, RNMT, RPS6KC1, RRP9, SCAMP3, SCP2, SELENBP1, SELENOP, SERINC2, SERPIND1, SERPINE1, SGK1, SH3BP2, SKIL, SLC20A1, SLC22A1, SLC23A2, SLC25A13, SLC25A20, SLC25A37, SLC26A1, SLC27A2, SLC29A1, SLC2A8, SLC35C1, SLC35D2, SLC37A4, SLC40A1, SLC48A1, SLC6A8, SMAD7, SMURF2, SNAI1, SORBS2, SOX4, SOX9, SPATS2L, SPPL2A, SPPL3, SPRR1A, SPRR3, SPTBN2, SQLE, SREBF2, STOM, STX5, SULT1B1, SULT1E1, SVIL, TBC1D1, TBCEL, TEX10, TFPI2, TGFB1I1, TGFBR1, TGIF1, TGM1, TLR3, TM7SF2, TMEM127, TMEM82, TMSB4X, TMX2, TNFRSF1B, TNK2, TP53INP1, TRIB3, TRIM24, TSC22D2, TSPYL2, TTC36, TTC39C, UAP1L1, UBE2L6, UBR2, UGT1A9, UGT2B10, UGT2B15, UNC5B, VCPIP1, VIM, ZCCHC10, ZFP36L2, ZNRD2, ZSWIM4

Column: mmc2.xls-Table_S3-Unnamed_5
Genes (1214): AACS, AADAC, AADAT, AASS, AATF, ABAT, ABCA6, ABCA8, ABCB11, ABCB4, ABCC2, ABCC6, ABCC9, ABCD1, ABCF2, ABCG5, ABCG8, ABHD14B, ABHD15, ABHD2, ABHD6, ABLIM3, ACAA1, ACAA2, ACAD11, ACADL, ACADM, ACADS, ACADSB, ACADVL, ACAT1, ACAT2, ACBD3, ACBD4, ACMSD, ACO1, ACOT12, ACOT13, ACOX1, ACOX2, ACSF3, ACSL1, ACSL3, ACSL5, ACSM2A, ACSM2B, ACSM3, ACSM5, ACSS2, ACSS3, ACY1, ACY3, ACYP2, ADA2, ADAR, ADD2, ADH1A, ADH1B, ADH1C, ADH4, ADH5, ADH6, ADHFE1, ADK, ADSS1, AFMID, AGL, AGMAT, AGMO, AGXT, AGXT2, AHNAK2, AHSP, AIFM1, AK2, AK3, AK4, AKAP12, AKAP8L, AKR1A1, AKR1C3, AKR1C4, AKR1D1, AKR7A3, AKT1, ALAD, ALDH1A1, ALDH1A2, ALDH1B1, ALDH1L1, ALDH2, ALDH4A1, ALDH5A1, ALDH6A1, ALDH7A1, ALDH8A1, ALDH9A1, ALDOB, ALPL, ALYREF, AMDHD1, AMT, ANGPTL2, ANGPTL6, ANK1, ANK3, ANO1, ANP32E, ANTXR2, ANXA13, ANXA2, ANXA3, ANXA6, ANXA9, AOC3, AOX1, APBA1, APCS, APEH, APEX1, APH1A, APIP, APOA5, APOD, APOE, APOH, APOL3, APRT, ARF6, ARFRP1, ARG1, ARHGAP26, ARHGEF2, ARID3A, ARL2, ARMCX3, ARSD, ARSL, ART4, ASGR1, ASGR2, ASL, ASNS, ASPA, ASPDH, ASPG, ASPN, ASS1, ATAD2, ATG9A, ATP11C, ATP1B3, ATP5MG, ATP6V1C1, AZU1, BAAT, BAG2, BAIAP2L1, BANF1, BASP1, BAZ2A, BBOX1, BCAT1, BCHE, BCKDHA, BCKDHB, BCO2, BDH1, BDH2, BGN, BHMT, BHMT2, BKGD, BLVRB, BOK, BOLA2, BPI, BPNT2, BRIX1, BROX, BST1, BUD31, BZW2, C19orf12, C19orf53, C1RL, C1orf35, C8orf33, CA1, CA14, CA2, CA3, CA5A, CAB39L, CACNA2D1, CACYBP, CAD, CALML4, CAMK2B, CAMP, CANT1, CAP2, CAPG, CAPRIN1, CAT, CAVIN2, CAVIN3, CBR1, CBR4, CBS, CBX3, CBX8, CCDC25, CCDC86, CD2BP2, CD4, CD46, CD81, CD82, CD8A, CD93, CDA, CDC73, CDH13, CDHR2, CDNF, CDO1, CES1, CES3, CETP, CFH, CFHR3, CFL2, CGNL1, CHCHD2, CHD1L, CHDH, CHI3L1, CHKA, CHLSN, CIDEB, CKAP4, CKB, CLEC4G, CLEC4M, CLIC6, CLYBL, CMBL, CMC1, CMSS1, CNDP2, CNN1, CNRIP1, COA7, COBLL1, COL14A1, COL15A1, COL4A1, COL6A2, COL6A3, COLEC10, COLEC11, COMT, COPZ2, COQ3, COQ4, COQ9, COTL1, COX5A, COX7A2, COX7B, CPD, CPS1, CPT2, CRADD, CRELD2, CRTAP, CRYAB, CRYL1, CRYM, CRYZ, CSNK2B, CTH, CTSF, CTSG, CYB5A, CYB5R2, CYBA, CYBB, CYGB, CYP1A2, CYP2A6, CYP2B6, CYP2C18, CYP2C19, CYP2C8, CYP2C9, CYP2D6, CYP2E1, CYP2J2, CYP2S1, CYP39A1, CYP3A4, CYP3A5, CYP3A7-CYP3A51P, CYP4A11, CYP4F11, CYP4F12, CYP4F2, CYP4F3, CYP4V2, CYP7B1, CYP8B1, D2HGDH, DAO, DAP3, DARS2, DBI, DBT, DCAF11, DCN, DCTPP1, DCXR, DDAH1, DDC, DDT, DDX21, DDX24, DDX39A, DDX47, DDX5, DECR1, DES, DHRS1, DHRS4, DHTKD1, DIO1, DLGAP4, DMD, DMGDH, DMTN, DNAI3, DNAJB9, DNAJC12, DNAJC2, DNAJC25, DNAJC9, DNPEP, DOLPP1, DPP4, DPT, DPYD, DPYS, DUT, DYNLL2, EBNA1BP2, ECHDC1, ECHDC2, ECHDC3, ECHS1, ECI1, ECI2, EFHD1, EGFL7, EHBP1, EHD1, EHD2, EHD3, EHHADH, ELANE, EMILIN1, ENAH, ENDOD1, ENDOG, ENG, ENO3, ENOSF1, ENPP1, ENTPD5, EPB41L3, EPB42, EPHX2, EPM2A, EPPK1, EPS8L3, EPX, ERGIC1, ERICH5, ERLIN1, ERLIN2, ERP29, ESD, ESF1, ESRP2, ETFB, ETFDH, ETFRF1, ETNPPL, EXOC3L4, F10, F2, FABP3, FABP5, FADS2, FAH, FAHD2A, FAM151A, FAM3C, FAM50A, FARP2, FAS, FBL, FBLN1, FBP1, FBXL8, FCER1G, FCGR2B, FCGR3A, FCGRT, FCN2, FCN3, FDXR, FECH, FEN1, FERMT2, FGD4, FGGY, FMO3, FMO4, FMO5, FN1, FTCD, FTH1, FTL, FTSJ3, FUCA1, FUOM, FUS, FXN, G6PC1, G6PD, GALM, GALNS, GALT, GAMT, GATD3, GBA1, GBA3, GBE1, GBP2, GBP7, GCAT, GCDH, GCHFR, GCK, GCKR, GCSH, GDA, GDAP1, GDPD1, GGACT, GGH, GGPS1, GGT1, GGT5, GIMAP4, GIMAP8, GIPC2, GJB1, GLDC, GLOD4, GLRX, GLS2, GLUD1, GLYAT, GLYATL1, GLYCTK, GMPR, GMPS, GNAO1, GNE, GNG12, GNG2, GNL2, GNL3, GNMT, GOLM1, GOLPH3, GOLPH3L, GORAB, GOT1, GOT2, GPAM, GPATCH4, GPC3, GPD1, GPHN, GPM6A, GPT, GPT2, GPX1, GPX2, GPX4, GRB14, GRHPR, GRN, GRWD1, GSPT2, GSTA1, GSTA2, GSTM1, GSTM2, GSTO1, GSTP1, GSTT1, GSTT2B, GSTZ1, GTPBP4, GUCY1A1, GUCY1B1, GYS1, GYS2, GZMA, GZMK, H1-5, H6PD, HAAO, HADH, HADHA, HAGH, HAL, HAO1, HAO2, HARS2, HBA1, HBB, HDAC6, HDDC3, HEBP1, HEPACAM, HGD, HIBADH, HIBCH, HINT2, HK3, HKDC1, HLTF, HMGCL, HMGCS2, HMGN1, HMGN5, HMOX1, HNMT, HNRNPA1, HNRNPLL, HNRNPU, HNRNPUL1, HOGA1, HP, HPD, HPGD, HPS6, HS2ST1, HSD11B1, HSD17B10, HSD17B12, HSD17B13, HSD17B2, HSD17B8, HSP90AB1, HSPA14, HSPA1B, HSPA4, HSPH1, HYI, IDNK, IFIT2, IGF2BP1, IGF2BP2, IGFALS, IKBIP, IL16, ILK, INHBE, IPO9, IQGAP2, IRF2BP1, IRF2BP2, ISOC1, ISYNA1, ITGA1, ITGA2, ITGA2B, ITGA6, ITGA9, ITGB3, ITPRID2, IVD, IYD, JMJD6, JMJD7, JPT1, KBTBD11, KDELR1, KHK, KIF4A, KIN, KPNA2, KYAT1, KYAT3, KYNU, L2HGDH, LACTB, LAMA4, LAMB1, LAP3, LARP1B, LDHD, LGALS3, LHPP, LIG1, LIG3, LILRB5, LIME1, LIMS2, LIPC, LMF1, LOC102724560, LOC102724594, LPA, LRRC1, LTF, LUM, MAD2L1, MAGED1, MAGED2, MANF, MAOA, MAOB, MAP2, MAPK13, MARCO, MASP1, MAT1A, MB, MBL2, MCAM, MCC, MCCC1, MCCC2, MCEE, MCM2, MCM3, MCM4, MCM5, MCM6, MCM7, MDP1, MGLL, MGST1, MGST2, MICU2, MISP3, MKI67, MLYCD, MMAA, MMAB, MMACHC, MME, MMP8, MMP9, MMRN1, MMUT, MOCOS, MORF4L2, MPC1, MPC2, MPDU1, MPDZ, MPO, MRC1, MRPL12, MRPL24, MRPL40, MRPL41, MRPL48, MRPL51, MRPL53, MRPS18A, MRPS21, MRTO4, MSH2, MSH6, MSRA, MSTO1, MT-CO2, MT-ND1, MT-ND2, MT-ND5, MT2A, MTHFD1, MTHFD1L, MTHFS, MTTP, MVK, MYH10, MYH11, MYL9, MYLK, MYO7A, MZB1, NAAA, NADK2, NAGS, NAP1L1, NAPEPLD, NAPRT, NASP, NAT10, NAT2, NAT8, NAXD, NCALD, NCAPG, NCBP1, NCOA5, NDRG1, NDRG2, NDUFA10, NDUFA11, NDUFA12, NDUFA6, NDUFA7, NDUFA9, NDUFAF4, NDUFB1, NDUFB4, NDUFB7, NDUFB8, NDUFC2, NDUFS1, NDUFS6, NDUFV1, NDUFV2, NDUFV3, NELFE, NEU1, NEXN, NGDN, NHERF2, NHLRC1, NID1, NIFK, NIP7, NIPSNAP3A, NIT2, NMRAL1, NMRK1, NNMT, NNT, NOL10, NOL7, NOM1, NOP14, NOP2, NOS3, NOSTRIN, NPC1, NPM1, NPM3, NPNT, NQO2, NSUN6, NT5DC2, NUCLEOLIN, NUDCD1, NUDT1, NUDT6, NUP153, NXN, OAT, OCIAD2, OGDHL, OGN, OIT3, OLFML1, OLFML3, OTC, OXNAD1, PACSIN3, PAF1, PAFAH2, PAH, PAK1IP1, PALM, PALM2AKAP2, PALM3, PAPSS2, PARP1, PARVA, PBLD, PC, PCBD1, PCCA, PCCB, PCDH1, PCK1, PCK2, PCMTD1, PCNA, PCTP, PCYOX1, PDE3B, PDIA5, PDK4, PDLIM2, PDLIM5, PEA15, PEBP1, PECR, PEMT, PEX11G, PFKFB1, PGM1, PGM5, PGPEP1, PHC2, PHF6, PHKA1, PHKA2, PHKB, PHKG2, PHYHD1, PHYHIPL, PHYKPL, PIGR, PIPOX, PKLR, PLA2G4A, PLAAT3, PLAC9, PLCB2, PLCD1, PLCXD3, PLEKHA7, PLEKHM1, PLIN2, PLIN4, PLIN5, PLK1, PLPBP, PLSCR4, PLVAP, PM20D2, PMF1, PNMA2, PNP, PNPLA7, PNPO, PODN, POLE3, POLR1E, PON1, PON3, POSTN, PPAN, PPBP, PPIF, PPIG, PPP1R1A, PRCC, PRDX3, PRDX4, PRELP, PRF1, PRG2, PRKAA1, PRKAG1, PRKAG2, PRKAR1B, PRKAR2B, PRKCB, PRKDC, PRKG1, PROCR, PRODH2, PRPF4, PRPF6, PRPH, PRTN3, PSAT1, PSME3, PSPH, PTCD1, PTER, PTGIS, PTGR1, PTGR3, PTK2B, PTMA, PTMS, PUF60, PUS1, PUS7, PXMP2, PYCR1, PYCR2, PYGL, PYROXD2, QDPR, QPRT, RAB12, RAB17, RAB33B, RAI14, RARRES2, RBBP4, RBBP7, RBKS, RBM28, RBM3, RBMX, RBP1, RBP5, RCC2, RCN2, RDH11, RDH16, RDH5, RECQL, REEP5, REEP6, RETN, RETSAT, REXO4, RFC1, RFC2, RFC3, RFC4, RFC5, RGN, RHEB, RIDA, RILP, RIOX2, RMDN2, RNASE2, RNASE3, RNASEH2A, RNF170, ROBO1, RPF2, RPP40, RPRD1A, RPS4Y1, RPS6KA3, RRM1, RRM2, RRP1, RRP12, RRP15, RRS1, RSL1D1, RSU1, RTF2, RTP3, RUVBL1, S100A10, S100A12, S100A8, SAAL1, SACS, SAE1, SARDH, SAT2, SCARB2, SCGN, SCLY, SCO1, SCP2, SCRN2, SDC2, SDC4, SDF2, SDHA, SDHB, SDHC, SDS, SDSL, SEC14L2, SEC14L4, SELENBP1, SELENOO, SENP8, SEPSECS, SERF2, SERPINA11, SERPINH1, SFN, SFXN2, SFXN5, SGCD, SHC1, SHMT1, SHMT2, SHPK, SIGLEC1, SIPA1, SLC10A1, SLC12A7, SLC12A9, SLC13A5, SLC16A2, SLC1A4, SLC22A1, SLC22A3, SLC22A7, SLC22A9, SLC25A11, SLC25A15, SLC25A16, SLC25A42, SLC26A1, SLC27A5, SLC2A2, SLC2A9, SLC35A2, SLC35B2, SLC38A3, SLC38A4, SLC39A14, SLC39A5, SLC46A3, SLC4A1, SLC4A4, SLC66A2, SLC6A1, SLC6A12, SLC7A2, SLC9A9, SLC9B2, SLCO1B1, SLCO1B3, SLCO2B1, SMARCA1, SMARCC1, SMARCC2, SMC2, SMC3, SMC4, SMCHD1, SMN2, SNCA, SOAT1, SOD1, SOD3, SORBS1, SORBS2, SORD, SPARC, SPATS2, SPHK2, SPN, SPON1, SPP2, SPRYD4, SPTA1, SPTB, SQSTM1, SRCIN1, SRD5A1, SRD5A2, SRFBP1, SRP14, SRP9, SRPK1, SRSF9, SSBP1, SSRP1, ST3GAL6, STAB1, STAB2, STARD10, STARD5, STBD1, STEAP3, STEAP4, STIP1, STK39, STMN1, STOM, STS, STX11, STXBP6, SUB1, SUCLG1, SUCLG2, SULT1A1, SULT1A2, SULT1B1, SULT1E1, SULT2A1, SUOX, SUPT16H, SUSD2, SYNPO2, TACC1, TAPT1, TARBP1, TAT, TAX1BP1, TBCD, TBCE, TBXAS1, TCOF1, TDO2, TFPI, TFRC, THAP4, THBS1, THBS2, THEM4, THNSL1, THNSL2, THOC1, THOC2, THOC5, THY1, TIMM50, TIMM9, TIMP3, TKFC, TM7SF3, TM9SF2, TM9SF4, TMA7, TMED1, TMEM106B, TMEM165, TMEM192, TMEM201, TMEM53, TMEM70, TMOD1, TMT1A, TMT1B, TNS1, TNS2, TNXB, TOMM34, TOMM5, TOP1, TOP2A, TP53BP2, TP53I3, TPD52, TPD52L1, TPM1, TPMT, TPSAB1, TREX1, TRIM22, TRIM28, TRMT6, TRMT61A, TSFM, TST, TTC36, TTC38, TTC39B, TTC7B, TTPA, TTPAL, TUBB8, TXN, TXNRD1, U2AF2, UAP1, UBA2, UBAP2L, UBE2Q1, UFSP2, UGP2, UGT1A1, UGT1A3, UGT1A4, UGT1A6, UGT1A7, UGT2A3, UGT2B10, UGT2B15, UGT2B4, UGT2B7, UPB1, UROC1, USP39, UTP25, VCAN, VIL1, VNN1, VPS35L, VRK1, VSIG4, VWA1, WDR12, WDR4, XDH, XPO5, XRCC1, XTBD1, YWHAQ, ZCCHC3, ZNF622, ZNF706
